Paper: PMC5561007
Source: Rummagene, which extracts columns of genes from supplementary tables. Genes are given as human symbols even where the study used another organism, and not in the table's order.

Column: v1.xml-Table_3-Unnamed_0
Genes (39): ABHD11, ABI2, ANK3, ANP32D, APOA2, BAIAP3, BCAR1, BORCS6, CCDC170, CCDC30, CCDC63, CFAP210, CMPK2, DCP1A, FASTKD3, FKBP4, GFRAL, GRPEL1, IGSF22, ISOC1, LDLRAD3, MAPKAPK5, MCL1, NAV3, NRBP1, PRKCE, PSMD9, RAP1B, ROPN1B, S100PBP, SAFB, SCARF2, SH3RF1, SLC15A2, SPICE1, SPON2, TMEM63C, TPM2, WDR46

Column: v1.xml-Table_4-Unnamed_0
Genes (44): CCDC90B, CEP120, CLN6, CTSA, DNAJC6, DYNC2I2, ELF1, ELP6, EPHX1, EVPLL, FNDC8, FYTTD1, GAGE2A, GNG2, GPATCH11, GSX1, HIPK3, HMGCL, HMX2, IFITM2, KIAA0319L, MMS22L, MYB, NF2, NPHP4, NUDT21, PHF23, POMGNT1, PRRT4, QSOX2, RAB5A, RNF14, RO60, SENP6, SOCS3, STMN3, SUCO, TENT5A, TP53TG3B, TPM2, TPMT, USP46, USPL1, VEPH1
